Paper: PMC10223187
Gene lists read by software from the paper's tables and supplementary files (Rummagene). Names were converted to human gene symbols, whatever the organism studied; row order is not kept.

Column: viruses-15-01215.nxml--Official_Gene_Definition
Caption: There are three families of IFNs (**Table 1**)  Types of IFNsIFNA1, IFNA2, IFNA4, IFNA5, IFNA6, IFNA7, IFNA8, IFNA10, IFNA11P, IFNA12P, IFNA13, IFNA14, IFNA16, IFNA17, IFNA20P, IFNA21, IFNA22PIFNB1IFNW1IFNEIFNKIFNTIFNNP1IFNGIFNL1IFNL2IFNL3IFNL4
Genes (9): IFNB1 IFNE IFNG IFNK IFNL1 IFNL2 IFNL3 IFNL4 IFNW1
